Paper: PMC10973785
Source: Rummagene, which extracts columns of genes from supplementary tables. Genes are given as human symbols even where the study used another organism, and not in the table's order.

Column: main.nxml-Table_1-Gene; mmc1.pdf-0-Gene
Genes (7): COL1A1, EGLN1, EGLN2, EGLN3, ETV2, RUNX2, SPP1
